Source: Rummagene, which extracts columns of genes from supplementary tables. Genes are given as human symbols even where the study used another organism, and not in the table's order.

Genes (5): ADRB2, COMT, ADRA1D, DRD3, ANKK1
Column: pone.0135910.s001.docx-0-Gene
Caption: SNPs in the overall group (Table 4) and in the subset with brain imaging (**S1 Table**)  Prevalence of Catecholaminergic Genotypes in IBS Patients and Healthy Controls within subset of individuals with brain imaging.(DOCX)  Click here for additional data file

Paper: PMC4546052
